Gene lists read by software from the paper's tables and supplementary files (Rummagene). Names were converted to human gene symbols, whatever the organism studied; row order is not kept.

Genes (14): ATF4, COL1A1, COL1A2, COL6A1, DDIT4, EPHA2, HSP90AA1, HSP90AB1, ITGA3, ITGB1, ITGB4, LAMB3, RHEB, SPP1
Column: KCBT_25_2314324.nxml-Table_1-gene

Paper: PMC10880501
